Paper: PMC12230354
Source: Rummagene, which extracts columns of genes from supplementary tables. Genes are given as human symbols even where the study used another organism, and not in the table's order.

Column: ECE3-15-e71717.nxml-TABLE_1-Site_ID
Genes (12): PSMD1 RPS15 RPS17 RPS18 RPS19 RPS20 RPS23 RPS24 RPS25 RPS26 RPS27 RPS5

Column: ECE3-15-e71717-s001.docx-4-Unnamed_0; ECE3-15-e71717-s001.docx-5-Unnamed_0; ECE3-15-e71717-s001.docx-6-Unnamed_0
Genes (10): RPS15 RPS17 RPS18 RPS19 RPS20 RPS23 RPS24 RPS25 RPS26 RPS5
